Paper: PMC7771712 (part 1 of 2)
Source: Rummagene, which extracts columns of genes from supplementary tables. Genes are given as human symbols even where the study used another organism, and not in the table's order.

Column: oncotarget-11-4735-s002.xlsx-Supplementary_Table_1-Unnamed_1
Genes (1920): NLN, DUSP1, FLYWCH1, SP110, EBLN2, PLAC1, RPS6KA5, BIK, SLC6A6, COL5A2, C11orf24, FXR1, TMEM258, VSIR, PRRT3, SIL1, STOX2, EFCAB11, INSYN1, MAP3K20, AQP1, RPRM, SMIM3, PRTG, ZYG11A, NDUFS1, PEAK1, PRKCA, TFAP2C, ATOSA, RRAS2, COMMD3, PSTK, AGPS, PON2, BACE2, TSTD3P, ZNF837, MEX3A, FLRT3, INPP5E, COBLL1, HSD17B11, ART5, NIPA1, TGFBR2, CREM, SLC39A13, MAP1A, PHB1, SUMF1, RPF1, ZNF256, KATNA1, GNAZ, BUB1, IGSF9B, RIOK1, DNAAF2, SELENOM, LOC647264, ZNF766, CCDC74B, QSOX2, VASN, TBL1Y, RAP1B, SLC35F6, GUCY1A1, PLA2G12A, SNX1, GPM6B, MPPE1, LIPH, DRAXIN, ALDH1A3, LDOC1, CFL2, KCNH2, RNF2, SYNGR2, MPV17, C1R, PCP4, ZNF138, LMNB1, IGDCC3, LRRC24, ZFYVE19, BAD, SPNS2, LRRC20, PLAC8, BPNT1, ANXA4, GARRE1, MLLT10, IL1RAP, MFGE8, SOX2, TRADD, ZNF281, MIX23, PGM1, AZIN1, LMTK1, NUDT1, TRIML2, COL4A1, BCL11A, FBLN5, ING2, RAB40B, MORC2, TERF2IP, UBE2D1, LEFTY1, CTSH, WSB1, ARL4C, MAD2L2, ZNF157, PRELID3A, ZNF446, TUBB, HHLA1, ANK3, SULT1A2, BTBD9, GSTA3, GRB7, NOP16, MRPL9, EDA, GNS, ARRDC1, SMPD1, ST3GAL1, TMEM214, LHX1, NEURL1, RIMKLB, RAB3B, NCAPD2, GATA6, EEF1B2, GBA1, KHSRP, ZNF697, MAPKAPK5, POLR2L, PLAU, TMEM35B, OSBPL6, ARNT2, H2BC13, CYBRD1, FAM89B, MCEE, CAVIN3, PTH1R, NENF, IFITM1, CSTF2, RPAP3, PGRMC1, JCAD, SPTAN1, VASP, SIRPA, PPCS, VRTN, TTC8, HERC4, FAM107B, MRPL13, PIK3R4, STAT6, CIMAP1D, ARHGEF40, KCNJ12, MMP28, PHC3, MAVS, CD24, CXCL12, ANKRD52, NET1, DOK1, PPM1D, CRAT, GJC1, RDX, TMA7, AP1S3, FGFR1, NVL, UVRAG, AGRN, HSD17B12, S100A10, LYSMD2, MLLT6, CYP2U1, FST, EPHB6, COPS9, PPME1, LBR, SARDH, LINGO1, NDFIP1, SAP25, SLC8A2, VGLL4, CITED4, FUOM, CUTA, CKS1B, IGF2BP2, A2M, FAM117A, SP5, FCF1, RNF24, L3HYPDH, IQGAP3, TRIM45, CHST6, POLD3, ZNF335, POLR3B, DIRAS1, KAT2B, GAMT, STEAP3, PREPL, E2F8, CARS2, DMTN, STOM, ANKS1A, H3C6, FTSJ3, GABRB3, TMEM130, GLIS2, AKAP13, PDGFB, MSX2, C12orf60, ARL2BP, HNRNPH3, FGF13, EXT1, RCOR2, VAX2, METTL26, A1BG, CKAP4, GTF2A2, WDR86, TRIB3, COQ5, VIPR1, BRD3OS, ZBTB4, FASTK, NCBP2AS2, KCNN2, ATP1A2, RNF44, YPEL3, SIGIRR, MTDH, PLEKHA5, GAL, MCM7, BEND5, H3C15, CAND2, CDKN2A, HDLBP, NNMT, CLN5, VSIG10, KCNJ8, ARID3B, HLA-DRB1, EZH2, WNT6, SKIC8, UMPS, TGS1, SOCS1, LRP10, ITM2A, H3-5, PDGFC, LSP1, CREBL2, BUD13, VASH2, SERINC3, SPTBN1, IRF7, MED8, PALS1, CTBP2, PLK1, MORN2, TOR2A, EARS2, SARAF, TFCP2L1, GNA11, TBC1D16, NSUN7, EPHX1, BRCA1, LIN7B, PTK2B, SLC35F5, SPATS2L, PSPC1, PIP4K2A, ANTXR1, SIPA1L1, CENPH, ANTXRL, COPZ1, P4HA2, DPPA4, GPC4, ATP1A4, FXYD6, SNX4, CHMP1B, KLHL17, SRSF3, RAB36, CACNA2D2, NECTIN1, FAM3C, RHEBL1, CRIPTO, FAM174A, SOX11, SNRPD1, UQCRH, ENTREP3, FZD6, HAUS5, C1orf56, STON1-GTF2A1L, PRICKLE1, NLRP7, RPS6KA2, NXPH4, EML1, GPR160, NUPR1, DGKZ, IQSEC2, MFAP4, LAMA5, RALGDS, SLC2A8, ACOX2, SALL3, TSPAN3, TUBD1, FSTL3, FGFRL1, LPIN3, RNF208, SLC46A1, SS18L2, CCDC3, FAM20A, TMEM63C, FA2H, PIF1, EML4, GMNN, HNRNPF, TM2D1, HLA-DRB3, RUMY4, EIF4EBP1, CPXM2, NREP, RAD51AP1, ROR1, RGS5, ACSS2, CCDC50, ZNF444, SLC7A7, RPLP2, MRGPRF, RNF103, ERRFI1, MELK, LUC7L, CRYAB, AGAP1, AEBP1, ETV6, CD9, CBX1, ATP6AP1, HMGB2, TET1, CTSC, CA2, CUX1, ALPG, OLFML2A, HPDL, MMP9, ZNG1E, PLEKHA3, SLC31A2, SH3D19, COL9A3, SULT1A4, CD302, SULF1, CDH1, TMEM17, DNMT3L, BBS4, CLIC3, HLA-DPA1, NAPB, TP53INP1, CD70, PTMA, SLC29A3, SLC2A1, IMPDH1, PLAAT4, TBX2, MARCHF9, ZIK1, TXLNA, ZNF362, UGCG, TNFSF9, TERT, ICAM1, SHC2, PLXNB2, PHC1, SEPHS1, RALB, POLD4, PRMT1, RPSA2, DPP4, C2CD5, DCP1B, EFEMP1, PTBP3, ROM1, TMEM263, PIGH, IGF1, ING1, LDHB, ARMC9, SNX21, EMILIN2, PIAS3, ZEB1, DPYSL2, DGLUCY, MIS12, NMT1, ZNF232, EXOSC3, XPO5, PRKAR2B, BMP7, ADGRB2, MFSD1, CATSPERZ, TMBIM4, PROCR, SMARCA4, FCGRT, KLF9, PCYOX1L, ATP5F1E, PCCA, SLC7A4, KCNIP3, CYB5A, MDC1, NPDC1, ZNF7, PELI3, DHRS1, SRSF2, BTBD1, MRPL15, EBP, IFI27L2, NOL11, SHC3, PLSCR1, GNAS, KIAA0040, H2BC12, MKKS, CILK1, ZMAT3, PMF1, LGALS3, ARID5A, OPN3, SLC40A1, H3C13, MEST, FYTTD1, PNMA8A, CEP72, ALDOC, NONO, ABCB7, CKLF, H2BC5, HAUS8, PCYOX1, BEX3, PPP1CC, BASP1, FERMT1, IFI6, FKBP14, ZSCAN10, ZCCHC2, RTL5, HMGCR, GDF15, DNAJC7, B3GNT8, LMO4, MPZL3, EIF4A3, MYO5A, NR1H3, UNG, HNRNPD, ACAN, TFAP2A, TOPBP1, SLC41A1, PAM, PTCD1, MICOS10-NBL1, ZNF808, MBLAC1, MYOF, ANKRD35, NQO2, UBAP2, TNK2, TPD52, UBE2D4, ARL6IP5, CHTOP, SLC1A3, CRYM, MRPL53, EIF3D, ZNF503, IRX2, HEY1, NUBP1, SLC2A6, SLC9A8, SRSF7, CBS, MYRF, C1orf54, HSPB8, MGST3, ORAI1, WHAMM, YBX2, WIPF3, RFC5, HPGD, SLC29A1, GJC2, GLDC, AKAP9, LSM7, FABP5, TROAP, TFRC, CEP170B, RNPEPL1, HID1, SLC38A1, MRPL24, TSEN34, STAT1, DOT1L, DZIP3, MCAM, PHLDA2, RBM45, GPR19, FKBP9, SHMT1, NTAN1, HINT3, GALNT11, H2AC7, LYRM4, EYA3, MGST1, EXOSC8, AKAP8L, PLPP5, ZSWIM8, VDAC2, PACS1, TRA2B, LPIN1, ABHD17C, KCNJ18, C19orf12, CHST7, MGST2, SYT3, KLHL22, ARHGAP22, UBALD2, GASK1B, MT-ND5, SMIM13, SFT2D3, SUMO2, BST2, MAP3K2, NMRK2, SCML2, TPST1, SPP1, TMEM44, C5orf15, IQCE, LRRC8D, PCDH7, EMC10, TWIST1, ITGB4, RBKS, CPEB1, SMAD6, ABCA3, CENPU, FAT3, CCDC32, CST5, TFPI2, CSTF3, MIS18A, POP4, TSPAN18, REST, CTDSPL, AP1S2, NPFF, NPEPL1, ULK3, CECR2, SCARB2, ALDH5A1, SLC5A3, H2BC11, LSG1, PDE6G, SLC7A2, CHPF2, HSPA12A, RPUSD4, SLC38A5, BORA, KIN, GPC1, WDR73, CRELD1, TARBP2, IGFBP6, CASP7, NFE2, KREMEN1, LPGAT1, ILF3, LRP4, AMOT, ERGIC1, INTS13, DRC11, TBC1D9, RFC2, POGZ, H2AZ2, TUFT1, FBXO41, SYNE2, SNCA, FBL, PLEKHF1, GNPTG, CDK5RAP1, KLK8, TICAM1, FGD4, VWF, L1TD1, SH2B2, EFNA1, HSD17B8, ATP10A, ISG15, TFEB, SALL4, FBN3, ABHD14A, ITGA7, H2AC19, AKIP1, TMEM39B, MSANTD3-TMEFF1, COMT, HEXA, GALNT14, ARPIN, NFIC, ID2, GGT1, SAT1, AGO2, APELA, BORCS7, TAOK3, GPC6, PAXIP1, BOD1, RMI2, DDX11, RASL10A, POLH, REPS1, UBE2S, CPEB4, EPS8, MCM8, KIRREL1, ADAT3, TMX4, HELLS, GRHL3, ADGRG2, CLDN4, MRTFB, ZFYVE21, HYPK, TNFRSF10B, ZBTB46, H2AC20, ADARB1, MANBA, TUBB2B, TMEM41B, VOPP1, NOL4L, PRAP1, BIRC5, DHRSX, OST4, SIGMAR1, NAA50, MBNL1, CIB1, NOTCH3, FBRS, CCDC107, ABTB2, NOTCH2, KLK6, EIF2B5, DZIP1, UROD, PTPRD, SPIRE1, LETMD1, AMT, ACADVL, FZD1, GINM1, NCAM1, MYL5, C20orf141, DMPK, TCTN3, POU5F1, TP53TG3, TMEM59, ALAD, CDH2, AGO1, FZR1, F11R, GLUD2, NGFR, SNRPF, EMC9, PLD2, MEIS2, NES, ZNF587B, ACTL6A, AUH, DAZAP2, KPNA2, RAB31, MOB1A, TESK1, ZNF212, WLS, ABCC2, MRPL17, AKAP17A, SYNJ2BP, EVC, ITPKA, ARFGAP3, PCOLCE2, SWAP70, GFOD1, MRPS11, ZNF512B, NAXE, TP53RK, IKBIP, SHARPIN, PUDP, AURKA, PRIM1, EPCAM, LSM2, NQO1, INHBA, DEAF1, EPHX3, SACK1D, PPIB, DCAF4, TMEM35A, APOE, NDUFAF3, TUSC2, EIF2S1, HDGFL3, YBX1, SPAG16, PLK2, PPM1N, ZNF814, TEX19, TPD52L1, PDLIM3, NOP2, XYLT2, S100A16, C15orf61, NUP160, MECP2, DCTN3, SMARCA1, TGOLN2, PPARGC1B, FNDC10, SLC7A5, P3H4, METRN, PTPN18, BBC3, MYBPHL, CPT1A, FNBP1L, ATP1B3, PWP2, ASPHD1, HIC2, UTF1, SMAGP, FBN2, PEX11B, ZSWIM6, PURA, SERHL2, SETBP1, RHOD, SEMA4F, HGSNAT, OBSL1, MRPL33, VGF, RNF13, DNAJB12, CDH3, BSDC1, PTTG1, HOXC9, RFTN1, GPC3, KRAS, CYP2S1, C2CD4C, ARHGEF26, ABRACL, FASN, ANXA2, CPXM1, NAV2, CLIP3, LRP5, ZNF398, ADD2, MIGA1, ZNF326, SCAMP5, SREBF2, ZRSR2, QSOX1, SEZ6L2, TNFRSF10C, SIMC1, CACYBP, FOXN3, NUDT4, RAB11FIP5, GTSE1, PTPN14, CHEK1, HTRA1, CDCA3, SYNPO, PRDX1, HNRNPU, TMEM121, MARVELD1, CTSZ, MGAT3, FANCA, RNF125, TRIM28, CCND2, SNCAIP, FHOD3, IKZF4, PACS2, SET, SMTNL2, HS6ST1, ZNF284, GLS, GPHN, TMEM108, BLMH, SYNM, PPAT, STAT3, TERF1, ADRA2C, FBXO2, BRD1, RFC4, KLF11, NF2, PTPMT1, NR3C1, PHACTR2, GBP2, BCORL1, TIPARP, QTRT2, P3H3, PHLDA1, SLC22A17, SIRT4, ATXN10, C1orf198, WDR46, TMEM8B, KIF26A, GABARAP, SLCO4A1, SSRP1, RPA2, THBS1, TRAK1, TMEM25, NMU, U2AF1, CD82, ORAI2, SMIM1, EBPL, KBTBD11, TNFRSF10D, ERICH5, CCDC77, YY2, NIPAL3, C2orf68, TEX2, TMEM141, MAP2K6, GART, MICALL2, GADD45A, TBL1X, TCFL5, LRRC1, WASHC4, LYPD6, SAPCD2, RCC2, RIPK1, C17orf58, CHST15, UBE2E3, AIF1L, KLF2, TSPYL1, NSUN5, POLR3GL, ACTR3B, CYTH3, EPHX2, FTL, CALHM3, TCEA1, OAT, CTSL, NFKB2, NDUFAF8, CTH, SNX17, KIFC1, BAIAP2, NUP58, INPP5F, EDRF1, EFHD1, APOBEC3F, C15orf40, H2AC6, IVD, DOLK, MAP6, KIDINS220, PDE4DIP, MAGED4B, EPHA2, CISD2, SPON2, DEK, VPS13C, ELF3, FIGNL2, EPHB4, PRPS2, TLE5, MEDAG, MINDY1, PTGIS, SCRN3, ZMAT4, ANAPC13, WEE1, TEX261, OR7E24, PAICS, TP53I13, FOXM1, CLDN6, TNRC18, FBXL7, COL4A2, PROSER1, RIMS2, ORAI3, BBS9, NDUFB9, SCGB3A2, KDF1, AKAP1, NTF3, RNF149, APLP2, AAMP, NANOG, TVP23B, AKT1, CDKN1C, CFAP36, CHCHD10, AR, TRIM71, MMP24OS, SDSL, MEF2A, ABAT, ZNF423, SLC37A3, TAF1B, TIAM1, MYO19, GATA3, RNF145, ZSCAN25, CDC25A, GPC2, PRPF4, SOX3, SYN2, MTMR10, H2AC8, DEPP1, MARCKSL1, TBX3, MLF1, RBPMS2, EIF1AX, ZBED3, PHYH, C5orf24, TNC, RUNX1T1, TMEM37, IL13RA1, DERA, CD109, RNF207, RCOR1, GABARAPL2, TPK1, FGD3, EVI5, TRIB1, FAM120AOS, TEPSIN, ITPRID2, CPAP, ADGRV1, CDT1, UPRT, KAT7, INAFM2, NEK3, SEC23A, NUCB2, MAPRE1, RAI1, ASAP2, SLC25A29, CERCAM, RHOA, ZNF845, PLXNA3, FRAT2, PLBD1, MYBL2, WDR54, DGKQ, INCENP, PPP1R13B, ESPL1, RNF213, STMN1, UCN, TOP1MT, STK4, DAGLB, KREMEN2, TRMT10A, NAGK, PPP1R13L, BACC1, DISP2, PNP, ABCA1, CELF6, TMEM106C, RAD51, REEP2, FOXK1, TRAF4, CDKN1A, PDE4A, FRMD4B, ZBTB47, MYC, EPOP, CD55, ARF4, GABRP, CARHSP1, MELTF, CPNE2, IGF2BP1, MIMS2, B2M, CRYL1, RAB22A, JDP2, RESF1, CBX6, VCX2, PPP2R3B, TNPO3, DSEL, UQCRQ, DPPA2, PITX2, DMAC2, BCDIN3D, PGM2L1, DUSP5, TAPBP, TGFBI, ADD3, SLC48A1, ERP29, BPHL, NKX3-2, NLRP12, CAND1, FLVCR1, ZNF512, LCLAT1, SCARB1, TJP2, PRMT2IP, CDC42EP1, HSD3B1, KANK4, BRF1, DNMT3B, SLC15A4, NSUN4, SSPN, TNNC1, PACSIN3, SEC16A, UTP18, MAPKBP1, UNK, EVI5L, SAMD10, ADAMTSL2, NID1, CCL26, WIPI1, NDUFAF4, GLT1D1, NSD2, TLCD3A, APH1B, RAN, PABPC3, HLA-A, SRGAP2, ANKRD37, WFS1, H4C8, CYSTM1, MRS2, DHRS3, WBP1, IL6, CDC7, ATF7IP2, GSTO1, MICB, D2HGDH, POP1, GDF11, PLEKHA2, MKRN1, CTF1, PSAT1, VEGFB, METTL13, ZNF146, COL1A2, RABEP2, CDC42EP2, MZT2B, FAM50A, PPIA, KAZALD1, SOCS5, NUP85, CCHCR1, ROR2, CTDP1, UBE2I, AGPAT3, COL8A1, FAM222B, CCNB1IP1, PCBD1, TATDN2, VTCN1, AUTS2, C3orf18, EEF2K, LOXL1, WDR33, CDH11, ZNF319, LAMB1, CERT1, KNTC1, SMIM30, TMEM92, ST6GAL1, PLIN2, AHR, FAM20C, MGAT4B, SLC26A2, ACTG2, TMEM175, USP18, SLC18A3, SH3TC1, PLEKHB1, EXOSC10, HADHB, ATP6V0D1, VANGL2, ADA2, IP6K2, RAB24, CMC4, CREB3L2, LMTK3, LSM6, LMO1, KIF2C, CD151, SLC67A2, IGLON5, POLR2I, STRADB, STOML1, SMARCD3, C19orf33, LPCAT1, KCNK1, JOSD1, RAB3GAP1, FYCO1, WNT5B, BEGAIN, NDC1, PPP2R1B, GON4L, RTL6, FIRRM, ZIC3, RPS10, MAPK4, E2F2, NKD2, DNMT3A, ESRP2, EFNB1, ARHGEF4, FUS, OSCP1, IL10RB, MYLIP, KRT80, SPRR2D, TEAD4, NDST1, SGSH, TSPAN11, RBFOX2, GUK1, TM7SF2, HAND1, ALPK1, LHX2, FCHO1, RALA, DMD, GGTLC2, PIK3R2, MTCH2, FBXO46, SIAH2, DLGAP5, GGA3, GNA13, LMCD1, C2CD2L, MAP2K7, SCD, PEX12, NRK, LBHD1, FANCB, SPINK2, INTS14, MRPL10, TRIM59, MTNAP1, NOPCHAP1, OPLAH, MESP1, H3C3, TCF15, ZNF75A, AIFM2, SLC7A3, MCMBP, CNOT3, PUS1, TMEM185B, NDUFAB1, GALNT2, WDR77, PGAM1, STAT2, RREB1, RABAC1, HMGB3, ATP1A1, MMP2, MEIOB, SPRY1, GLMP, RNF38, TIAM2, STK32C, YBX3, DCLK1, FICD, KDM7A, MAP9, KIAA0319L, ATP7B, DHTKD1, MACROH2A1, RELL2, CTSV, ATP7A, H2BC14, MPC1, KBTBD13, PML, FOXO4, GYPC, SLC16A1, HSPG2, DTD2, RMI1, H3C11, TDP1, MID1IP1, IDS, IDNK, DRG1, MXD1, HMMR, TRIM58, GSDME, KLHL29, ZNF488, LIN28A, PPWD1, UHMK1, TTI2, C1orf122, PDCD2, CADM1, ALDH2, GCSH, G3BP1, TPPP, SQSTM1, RASIP1, COMMD1, PRODH, ID4, TBL2, DHRS7, GLA, NCOA7, NPPB, PKIG, NTS, ENTPD4, MFAP5, RARA, EZR, DUSP28, ARL6IP1, SMIM5, PLA2G15, BLOC1S1, YIPF5, GTF2E1, MFF, SAAL1, NETO2, PPFIBP2, ZBTB9, TTYH1, TLE3, GALNT6, LYPLA1, GRB10, DUT, NAPG, RGCC, ANO2, BAX, WBP11, RGS10, KDM3B, CHST11, CDCA7, KIT, ALDH18A1, HSBP1L1, SLC35E1, RIN2, FAH, KIAA1217, RBM38, SORL1, H1-3, LEPROTL1, C1orf174, EEPD1, BMPR1A, MKRN2, MCFD2, NAP1L1, TTC13, ESPNL, ABLIM2, SYVN1, STIL, CCDC85C, ALG6, MCM3, GDF3, ITGB3BP, TNS1, MRPS31, SARNP, RABGAP1L, LYAR, BEND4, BACE1, ZNF609, PHF5A, SNN, CENPN, SWI5, KLF6, PPDPF, PLPP1, RETREG1, GOLM2, CDYL, TMSB15A, SLC26A6, MBNL2, HSPA14, SNAPC5, SSC4D, MAGED1, FECH, SPRYD3, COMTD1, GJA1, PMEPA1, SINHCAF, ITGA3, PPP2R2B, ETV1, PRAF2, SPEG, LIMCH1, TCEAL1, GLRX, SMIM29, SPATA20, CLDN10, MRPL48, EFEMP2, DCPH1, OGFRL1, KIF20A, KCNMB4, PRDX4, MOXD1, LOC728743, POLR3H, XRCC4, FOSL2, TPRN, KLF4, FOXO6, ZNF207, RGS2, UTP4, JARID2, ACOXL, TKT, TOMM34, RECQL, SLC2A4RG, IGFBPL1, RELA, RUSC2, SLC9A7, CNIH4, RRS1, RTN2, BUB3, PARVB, RASGEF1A, WDHD1, THYN1, GLUD1, HAPLN1, GRN, NOG, RNF43, MAGEL2, ZFP64, NUP62, DUSP4, EGLN1, NUDT18, DUSP8, ALKBH2, PTTG2, GOLGA3, TCF7L1, PGPEP1, C11orf96, NCKAP1, PARP16, FZD7, CPTP, STARD3NL, PINX1, TNFRSF25, TCTN1, PRKX, BID, TTI1, ADCY3, SPRR2F, HCCS, NXF1, PPRC1, H2BC17, TBC1D2B, DDX55, TMEM40, XAGE1B, GNB3, EHD4, CDYL2, NOA1, HMGA1, ZDHHC14, NBEA, PABPC1, SLC39A9, RNPC3, TCF7, KDM2B, MBTPS1, YWHAH, AQR, SSU72, CHPF, VPS37C, BNIP3, RNF138, SLC10A4, DOK7, MSL3, PHB2, DHX35, SLC50A1, MCUR1, P3H1, GINS1, ENPP4, TCEAL9, NDUFAF7, PSRC1, TRAF5, TNNT1, TUBB6, KRT19, SHPK, CERS1, GIPC1, RSRC2, SIX4, ASB9, PDK2, CTCF, KRTAP6-3, ARPC2, HIKESHI, XRCC3, CDON, PDGFA, MARVELD2, MOV10, CLEC4D, TOM1L2, S100A3, ADNP2, FBXO44, PPP2CB, C1orf53, CCDC28B, TNFRSF21, RND3, TMEM255B, KLF8, ARHGEF16, APPBP2, TIGAR, TCEAL8, DUSP3, SLC39A1, GORASP2, ARSA, USE1, CCNE1, CES2, H2BC9, LYPD1, H1-4, COA7, SUPT4H1, TMEM151A, FGFR3, TAPT1, SNPH, SLC44A1, POLE2, MIIP, LARP6, MPC2, YY1AP1, UBE2O, TMED4, MBD2, NANOS1, DLX5, DCTD, H1-2, EWSR1, CTSA, PSAPL1, RBPMS, GPRC5A, KLRG2, PARP1, URI1, H1-0, IQSEC1, PLEKHG4B, LAS1L, CEP15, BEND3, KHDRBS3, H2AC21, POLA1, PDK1, AGER, GALNT7, SPR, CTBS, OVOL1, HLA-DQB1, CCDC137, ZBTB45, CCNA2, TIMP4, MT-ND1, F2RL1, MAPK11, ULK1, OLFML3, CDK20, HTR7, HOXC6, PCDH1, BCL2L12, ANKRD39, OS9, STARD8, SLCO4C1, MTHFD1, MVP, MMD, ZC3H12A, HOXD13, PKMYT1, GGTLC1, SLC4A11, JADE3, TXNRD3, DHX37, SYNDIG1, RING1, TSPAN5, MCM4, HEG1, COBL, FOXD3, SHROOM2, SEMA6A, ZC3HAV1, FRMD6, ADRB2, CBX2, SERF2, APOC1, DNAJB2, MAP6D1, PIGX, LGALS3BP, DYRK1B, TRIM37, NDN, ZFP42, SLX4, EEF1A2, LTBP1, SLC25A16, SP140, NODAL, VEZT, TFAM, PTPN12, ADSS1, DLX6, SLC7A8, PCDHB5, ZNF384, ADAM15, PMAIP1, MGAT2, STRA6, GFRA1, H2BC3, TBPL1, ALPL, SBF1, ENHO, SLC30A1, MFAP3L, TMED3, FIS1, PRKAR1B, ZNF655, SNX2, RUMY1, PRIM2, ST3GAL2, BCL3, ATP9A, EIF3L, TMEM59L, MAGOH, RNF34, ZNF385A, TAP1, ABHD12B, NMB, LY6K, LMNTD2, EIF4A1, GALNT10, PTPN6, CDKN3, RDH10, SOX15, HK2, TUBG2, TXNDC11

Column: oncotarget-11-4735-s002.xlsx-Supplementary_Table_2-Unnamed_1
Genes (791): ZFP30, ABTB2, BBS9, TSPAN18, COL9A3, TRIM45, NUDT1, ZNF384, SEPTIN9, ENPP1, COL1A2, FANCB, COMMD3, ATP5IF1, ZFTRAF1, DUT, SLC16A5, HS6ST1, ZFP42, ITM2B, CCDC50, MGAT3, USP22, LASP1, POLR2B, KTN1, FOXO1, ZNF580, EEF1B2, MTMR9, TNRC18, PTPN18, KLF11, PIM2, WSB1, MPP2, GRIPAP1, NENF, RNPEPL1, ARMCX6, ITPRID2, TMSB15A, PMEPA1, CFAP36, TXNL4A, CREBL2, CLSTN1, AGO3, FBXO16, MZF1, SPP1, PRPH, JPT1, TMEM255B, APEX2, RBPMS2, KCTD10, ZNF385A, EMC9, FOCAD, UPP1, WLS, H2BC12, NLRP12, MRGPRF, CTSK, DTX2, CSTB, NECAP2, TRIT1, DCAF7, FBXL7, GGA3, DENND5A, PTPRD, ZC3HAV1, ALDH2, MAVS, MEX3A, LGALS3, SRP72, EIF4EBP1, CYBA, SLC35A2, MAGED2, NCCRP1, AGAP3, EXTL3, PLAU, WNT6, CKLF, SLC7A2, CDYL, SPR, GPRC5B, ANO2, CLU, SUSD2, DERA, CPE, GYG2, OTUD5, MCAM, FOXD3, HLA-DRB5, HK1, SWI5, NR3C1, COQ5, XPO5, GDF15, WARS2, MRPL33, TEPSIN, ZNF532, CNIH4, CYBC1, SFMBT1, WDR77, TGOLN2, SAT1, UGCG, EID2, ADA, UFL1, KPNA2, GRB7, LRRN2, NR6A1, TRIM41, BMPR1A, TRIML2, PRDX2, GSTM2, SLCO4A1, CSTF2T, OLFML3, GPHN, TNFRSF10C, RNF5, LLPH, ST3GAL2, MCRIP1, ZSWIM8, SLC43A1, HLA-DRB3, INTS13, NTF3, TXNL1, ABHD12B, MYLIP, COA3, MTERF4, LZTS1, FOXD1, PGK1, C15orf40, ALG6, MERTK, CCDC3, ALDOC, PRAC1, PLPP1, DYNLT3, RAB31, PLPP5, CYB5A, HPGD, ZNF512B, SYT17, TLE5, KIAA0040, COLEC12, FZD4, GTF3A, CMTM8, STOM, C17orf58, ARPC1A, LETMD1, PLAC1, SEMA6A, IER3, RAI1, RGS5, CLEC4D, TCF15, OSBPL6, LAS1L, ATF6, NQO1, PAICS, ABCC2, MEDAG, ATP6AP2, TBC1D16, PLPPR3, FUCA2, ELP3, TMEM108, HERPUD1, GFPT2, SOX11, OBSL1, CPAP, LOC647264, NPLOC4, TM7SF2, DUSP6, VMP1, NTS, STOX2, KLF2, NECTIN2, ABCB6, AIF1L, A4GALT, IGFBP7, PSPH, TSTD3P, RNF43, CAPG, CAPN5, GABARAPL1, MAP3K13, DCP1B, RHOA, TFPI2, KYAT3, PIGH, RRAS, PIN4, RNPC3, PSMD3, FBXO7, ABCB7, STARD3NL, PCBD1, DEAF1, FHOD1, LRP4, EIF2AK2, NONO, ABHD14A, ITPKA, NXPH4, ZNF423, SLC38A5, RBPMS, MICB, H3C3, FAM86B2, CHRNA7, MYO1E, ARL16, FGD1, LAMA1, LYPD1, TCF7L1, DIPK1A, TRIM22, GSPT2, PMAIP1, TSTD1, FUNDC1, CEP15, PCOLCE2, BCL2L2, IMPA1, CSF3R, DRC11, CYP2S1, ACTG1, ZFP36, ANXA2R, CLIP4, PCDHB5, AUTS2, COL18A1, GPC2, BEX2, MYBL2, PHB1, H4C8, CALML4, SERHL2, ART5, TNFRSF25, OAZ2, EPHX3, EPN2, NNT, VIM, SHB, PPP2CB, TFAP2C, FERMT1, METTL23, GDF3, BATF3, CSNK2A1, PLSCR1, HMX1, ZCCHC3, COMMD6, LRP2, WWC1, NARF, IGFLR1, GRN, SMG8, STON1-GTF2A1L, CFLAR, YBX3, ENOSF1, ROR2, PNP, MAD2L2, LARP1B, RHPN2, SPON2, ZNF212, H2AC19, EDA, DDRGK1, ADNP2, KDELR2, BEND5, RIMS4, EEF2K, PARD6G, RELB, CPXM2, IGFBPL1, IRX2, EML1, GLT1D1, PRKAR1B, MEIOB, ZNF398, KLK8, PRPS2, C1orf198, ZNF671, HYI, HINFP, KAZALD1, TRIB3, CTDP1, GCSH, IGF2BP1, CACNA1H, CKB, CYB5R2, S100A3, SH2B2, SIRT7, APOO, H2BC9, TMSB10, HMGA1, CDKN1C, INPP5A, ECHDC1, MSN, KCTD1, SHMT2, COL6A2, GATA6, NDUFB11, TRAF4, CCL2, SIAH2, USP9X, RGCC, ITM2C, AFMID, GPC4, THUMPD2, H2BC5, MCEE, USP18, MRPS26, CEBPG, BPHL, LMO1, TTC8, SERPINB9, SIPA1L1, FBLIM1, ENPP4, PLBD1, TMEM223, DLX6, ADAMTSL2, NKAIN4, PGRMC1, MKKS, PPP4R1, PSMC5, PPFIBP2, GNAZ, HTATIP2, TFAP2A, SMS, IGLON5, CDK2, CYSTM1, PDE6G, C19orf81, CCN1, TPM4, SOCS1, IRX1, DRAXIN, MARCHF9, TMEM107, ADA2, DEPP1, MMP9, BCAT1, KHDRBS3, SMOC2, MFAP3L, ADCY3, ZNF488, PTPRS, ITPRIP, TMSB4X, SLC8A2, HADH, SLC16A4, HDGF, PDCL3, REST, QSOX2, TMEM147, PHLDA1, TUBG2, DZIP3, ZYG11A, SHTN1, VTCN1, ISG20, SYNGR2, RASIP1, TCEAL9, TRO, GTF2E2, RGS2, ZNF462, IFFO1, VSIG10, FAM110A, GTSF1, HOMER3, KCNMB4, NRK, CAVIN3, FABP5, RUNX1T1, PJA1, UNK, PDCD2L, IGFBP2, SPRYD3, GREM2, ITM2A, LSM12, GRHL3, ASB9, CCNO, CPVL, BLMH, TLE6, MACROH2A1, SLC7A3, RALBP1, REPS1, NES, MAP4K5, BEX4, EPHB6, TMCO1, NF2, PPAT, KRTAP6-3, MED14, NQO2, ALPG, HEY1, NFKBIE, FLYWCH1, DYRK4, HOXD13, SULT4A1, TMEM35A, NFE2L1, STARD8, GALC, ENHO, CREM, C15orf61, LEFTY1, GABRB3, FZD7, RNF13, PEX19, GSTO1, MFAP5, SERF2, C1S, REC8, SCPEP1, DDX3Y, RASGEF1A, CRLS1, PALLD, TMEM106C, MFAP2, NPFF, ZIC3, PSTK, KIN, AP1S2, SLC20A2, CHST15, LDHB, HECA, WBP1L, FBXO2, NDUFB9, GLDC, BAG1, HOMER2, TBCD, HIGD2A, MEA1, LITAF, EFNB1, SLC16A2, UBA2, IL6, H2BC14, DCLK1, SLC2A4RG, TPK1, NAT1, XPNPEP3, RTL5, CDON, TSLIG3C, SUMO1, PDIA4, BCL11A, TSR2, NTAN1, ID2, DAAM2, C11orf96, HECTD1, H1-2, LAMTOR5, FAM171A1, MAP3K3, SDC1, ISOC1, TRAF5, SEMA6C, CILK1, TCEAL8, DLX5, SPINK2, PDGFA, BARX1, SNN, CLDN3, CD52, PACSIN3, NDUFA9, RETREG1, SAT2, IDH1, GPKOW, CYB561D2, OPLAH, NGFR, SLC25A4, OXSM, THY1, HSPG2, GALNT14, SCGB3A2, PET117, C2orf72, TLE2, C1orf54, INPP5F, RRBP1, DPP3, FTSJ1, TOM1, CLDN10, FOXP1, SOX15, CYTH1, GJA1, ZNF697, ADD2, GLRX, SACS, RNF130, GAL, GPM6B, TFCP2L1, LPIN2, XRCC3, EML4, CDCA7L, CD83, PHB2, MMP24, BIK, TNFSF9, DEGS1, CAPN6, METTL13, SDC4, RAP1B, TMEM128, HSD17B10, SNURF, ZNF256, COL4A1, SOX3, ARL4C, FADS1, TBC1D7, CTDSP1, MTNAP1, CD70, CD9, VPS4B, DMTN, MAP3K14, HAND1, TTI1, ACOT9, EXO5, SYNDIG1, CDH3, GGA2, PSME3, PCDH7, GSTA4, CTPS2, H2BC17, PIP4K2A, ICAM1, GARRE1, ZBED3, ARMCX5, APELA, SULF2, GABRP, AR, WNT5B, DPPA4, MMP23B, NUP35, HHLA1, PIK3C2B, TIGAR, TMEM177, RAD50, L1TD1, OAT, DPPA2, MAPT, FBXO41, COL4A2, FTH1, NANOG, RBM38, TMEM214, GOSR2, PGM1, CTF1, STAT1, SSC4D, SOX2, ZSCAN10, H2AC7, REEP4, VOPP1, UQCC6, MNX1, UXT, FOXN3, SALL3, FAM117A, ULK1, TRAF2, MMP2, UPRT, SLC7A7, SPNS2, ABCB8, GSTA3, SUMO2, ANKMY1, SLC7A1, OGDHL, CPEB1, CXCL12, CISD2, RAD52, RPE, RTN2, TMEM254, CCDC137, PRODH, MRS2, NKX3-2, GPR19, SLC2A10, TRIM68, GJC1, PIDD1, GNAI2, OGT, RNASEH2B, PRIM2, TMEM45A, BEND4, NAV2, PDE4DIP, TAF1C, UBE2R2, PXK, EGLN1, CREB3L2, ANAPC11, PDSS1, NMT1, ADRA2C, PPP1R3B, CBS, MGST2, COL6A1, GPI, GPR160, ZNF75A, AKAP12, TTYH1, PTPN6, EPB41L5, TTLL12, GPR162, SMYD4, DNMT3L, PRDX4, VASH2, DOK1, NOA1, FAM222B, PCSK5, MYL9, EFHD1, CLCN5, HLA-DRB1, CCL26, NOL11, HLA-DQB1, TBCA, SRGAP2, PRKAR2B, ABRACL, CCDC77, SLC46A1, CNN1, POU5F1, F12, SNRPN, BEX3, MAGEL2, CHSY1, NDN, PTS, H2BC13, IER5

Column: oncotarget-11-4735-s002.xlsx-Supplementary_Table_3-Unnamed_1
Genes (717): FOXO1, SLC38A5, ELOVL2, TRO, HDIP1, ADGRV1, KPTN, SLC25A39, GGA3, MEDAG, COMMD3, ALPG, MRPL10, ATP9A, MBD2, TBC1D2, ACOXL, TERT, ADD2, TBC1D16, CHRNA7, CCDC3, LETMD1, SH3RF1, TFAP2C, GPC2, REPIN1, TOR1A, RELL1, PRKAR1B, SLC20A2, PLPPR3, MMP23B, RBM45, COL9A3, ANKS1A, C1orf198, MRS2, DPH5, ZNF444, NEURL3, CLDN10, DYNLT3, GNAI2, C11orf96, SLC35A2, CLU, PRKAR2B, DPP4, TRIM45, FBXO41, WNT6, MMP24, TMEM177, DPPA4, AUTS2, NFKBIA, GUSB, STON1-GTF2A1L, UTF1, AGO2, TMEM106C, MTNAP1, COBLL1, BCL11A, PSPH, CD9, TPCN1, FAM222A, RAD52, NNT, SLC25A4, GDF15, ANXA7, RIMS3, AHR, HOMER2, NRK, MAPT, FOCAD, RUNX1, FGFR3, ZSCAN10, ANAPC11, WDR83, NREP, MARVELD1, MAGED4B, GSTO1, SLC7A3, MEA1, GLMP, GTSF1, CYBC1, RTL5, CTDP1, MAGEL2, CDON, COX6B1, PDGFA, CCDC50, LOC728743, GLDC, RNF43, ARID3B, FAM171A1, HLA-DQB1, GDF3, GATA6, DCLK1, COL1A2, CALM3, BAP1, MED24, SLC17A5, KAZALD1, SEMA3B, BAG1, CAPN6, PDE4DIP, RUMY4, ATIC, DAAM2, TRIT1, TFAP2A, MGST1, NF2, NSMCE1, FOXN3, CCDC137, TRAF5, ID2, RETREG1, EIF4EBP1, AR, PPAT, SULF2, EGLN1, RIMKLB, IDS, CHST15, C2orf72, CPEB1, ISOC1, FOXO6, IGFBP2, RNF24, POGLUT3, TENM2, IER5, ZBTB24, NECTIN2, EFNA1, SUSD2, H2BC14, PIN4, ATP1A1, PSME3, SHB, KRTAP6-3, CHSY1, SEMA6C, GCSH, FRAT2, CAPRIN2, PKDCC, OPLAH, ALG6, DNMT3B, S100A10, ICAM1, CDKN1C, SIPA1L1, ARL4C, LCLAT1, GTF2E2, EPHB6, SOX15, ART5, CD70, HEY1, FZD7, LDHB, POU5F1, AFMID, SLC40A1, KCTD1, LMO1, LAS1L, H2BC13, RASIP1, SUMO2, NTS, NR3C1, SLC25A46, SELENOW, DZIP3, NLRP12, BEND4, WDR45B, SRP72, BEX2, EXTL3, TEAD4, TSTD1, DLGAP4, DRAXIN, C2CD5, VPS4B, TMEM108, NDUFA9, H1-2, DPPA2, PTPN6, MGAT3, REPS1, HOXD13, VEZT, CISD2, MAD2L2, FOXD3, CLSTN1, H2AC6, LLPH, AQR, CYSTM1, PSRC1, CAB39, VOPP1, ZNF697, TCEAL9, MAVS, ADNP2, SULT4A1, SPR, SOD2, CXCL12, TMX4, COQ5, HSD17B12, GBA3, TCF15, SEZ6L2, IGFLR1, ALDOC, SOX11, CREBL2, ZNF398, PCBD1, KBTBD11, BCAT1, PCDH7, TM7SF2, CAPG, ATL3, BCDIN3D, REEP4, RUNX1T1, CEP15, GLRX, PEG10, REC8, NKAIN4, RFFL, COL4A1, OLFML3, PTPRS, LRATD2, IRX2, H1-0, IL6, MAGED2, PDK3, TNFSF9, PNMA8A, CPAP, PARD6G, FNBP1L, L1TD1, KDM7A, SAT1, POLG2, MLF2, ZNF532, CYB5R2, NMT1, HLA-DRB3, C12orf60, PIK3C2B, SCPEP1, SEMA6A, CAPN5, STARD8, SERF2, DERA, LAMA1, TLE5, HLA-DRB1, VWF, PPM1N, HS6ST1, HYI, MFAP3L, NANOG, FOSL2, PLPP1, GSTA4, TIAM1, IGFBP7, HOXB2, ZFP30, ZFP36, RAB2A, FABP5, ADAMTS1, SDC1, MYBPH, STOM, ANO2, NTF3, SPINK2, CD52, SNRPN, TAF1C, ITM2C, ABTB2, CHST7, MCRIP1, SYNGR2, E2F8, SLX4, H2BC12, STX1A, ADAMTSL2, MMP9, MEIOB, SCGB3A2, ZIC3, FERMT1, DDRGK1, EFNB1, PLPP5, OSBPL6, GPHN, TRIML2, CKLF, PRXL2C, GPC4, CYBA, C17orf58, PMEPA1, PRDX4, MPP2, MORC4, ZNF462, C1orf54, CLEC4D, NAV2, COLEC12, FADS1, GPI, KLF2, TPM4, CRIPTO, SERHL2, HMX1, CRYZ, BEX4, LLGL2, EML1, RPA3, PPP1R3B, ADA2, TTYH1, TLCD3A, RGS2, BTG3, FBXO7, ISG20, PACSIN3, TMSB4X, HDGF, ETS2, RGCC, TSPAN9, SRGAP2, LRP4, RAI1, LARP1B, F11R, MYLIP, DOK1, C15orf40, SQSTM1, LZTS1, TMEM255B, DSEL, CDH3, CCN1, GLT1D1, LOC647264, MAP1LC3B, PAM, NDN, WDR5, MEN1, GPR162, DLX5, MMP2, ABCC2, KANK4, RXRA, PTGES3L-AARSD1, ZNF607, GRN, STOX2, SPSB2, NONO, UBA2, SDC4, NARF, COMMD6, LCMT1, CFLAR, ZNF75A, QTMAN, NTAN1, PMAIP1, BORCS5, GABRB3, GPKOW, DYRK4, C19orf33, SLC8A2, GSTA3, CCL2, LAMC2, TTYH3, DNLZ, ABRACL, GALNT14, PHB2, TRIM68, ZNF384, PTCD1, RNASEH2B, NQO1, HLA-DRB5, RUMY1, TFCP2L1, MFAP2, DNAJC6, NGFR, ASB9, PLAU, COL18A1, MACROH2A1, PLAC1, PDCD5, FTH1, KHDRBS3, APELA, RACGAP1, GRHL3, NOA1, SLC39A11, TNPO2, PDE6G, WNT11, CSTB, TNRC18, RAD50, SEPTIN9, PRAC1, STRADA, ALG13, HHLA1, LGALS3, MAP3K13, AIFM2, ZCCHC3, XPO5, TTC13, TBC1D7, ADRA2C, ARPC5L, CPXM2, C15orf61, RIN2, MGAT4B, BMPR1A, COBL, ZC3HAV1, ARL16, FAM117A, ARMCX6, ANTXR2, BBS9, YBX3, CCDC77, INTS13, KANTR, SPRYD3, GPR160, DCP1B, TMSB10, MRPS26, IGDCC3, CLCN5, GPR19, PHF19, SLC46A1, TM7SF3, TNFRSF10C, SLC2A4RG, UGCG, UPRT, COX11, CUL9, GPM6B, NUDT1, NENF, STARD3NL, VTCN1, DNAJC15, EEF1B2, SAMM50, IDNK, DDX3Y, PRODH, THY1, SNURF, TCF7L1, COXFA4, MCEE, TRIB3, TOM1, SETMAR, NSUN7, CTDSP1, COL6A2, SLC16A4, FBXL7, NDUFAF1, SNRNP25, TRIM37, LRRN2, ITM2B, BEX3, GJA1, CDH1, NPEPL1, ZCCHC2, GRB7, PCSK5, TMEM35A, APEX2, VASH2, CECR2, MAP3K3, TXNL4A, CYP2R1, LYPD1, ZNF423, BORCS7, GSTM2, ULK1, RALBP1, SLC6A6, RHPN2, HGSNAT, EEF2KMT, CYB5A, NES, IGLON5, OXSM, POLR2F, SELENOP, EZR, WWC1, GPS2, COL6A1, TMSB15A, MEGF8, CDYL, TPK1, MZF1, GREM2, FAM86B2, CYP2S1, ENHO, LEFTY1, TNFRSF25, DPP3, ZFP42, ABCA1, WDR77, OBSL1, PTPRD, NDUFAB1, TSPAN6, MFAP5, DNMT3L, ZNF488, CTSC, MCM3, KCNN2, CSNK2A1, ATF6, FXYD6, KLK8, ITPRID2, PRDX2, DRC11, TCEAL8, BEND5, IRX1, EFHD1, TIMM17B, CACNA2D2, NCOA7, YBX2, OAT, RAC3, LPIN2, WLS, ZSWIM8, USP18, SNN, ABCB7, CLIP4, AP1S2, NPFF, REST, TSPAN18, GSTP1, MARCHF9, EBP, SPNS2, BZW1, ALPL, PHC1, GARRE1, DGCR6L, CBX2, CAVIN3, SOX3, PLBD1, EXO5, MT1X, RIMS4, ABCB6, FTHL17, RNASEK, CCNO, GABRP, RNPEPL1, SOX2, PCLAF, DDX11, MTMR10, TIGAR, COL4A2, RGS5, NFE2L1, RFTN1, TRIM25, ADCY3, MCAM, BRD3OS, DCAF7, CD83, ZNF579, SKAP2, ATP7B, PBX1, KLF11, EIF4A2, QSOX2, NT5DC2, HPGD, NUAK1, TJAP1, TNK2, FUCA2, PCP4, ITM2A, UBE2I, MYL12B, NFE2, PCDHB5, H4C8, TMEM63C, RBPMS2, ABHD12B, IGFBPL1, ADA, FADS2, MICB, SPON2, KLF13, FYTTD1, NDC80, CCL26, ENPP4, SIAH2, ELK4, GOSR2, ARRDC1, SPP1, LTBP1, KCNMB4, MKKS, SLCO4C1, SLCO4A1, KIAA0040, PSTK
